Source: Rummagene, which extracts columns of genes from supplementary tables. Genes are given as human symbols even where the study used another organism, and not in the table's order.

Genes (33): ABCC1, ADAM10, APP, BSG, CD47, CD55, CD59, CD81, CD82, CD9, EPCAM, ERBB2, GNA11, GNA13, GNAI1, GNAI2, GNAI3, GNAO1, GNAQ, HLA-A, HLA-DRA, ITGA1, ITGA2, ITGA3, ITGA5, ITGA6, ITGB1, ITGB3, ITGB4, ITGB5, LAMP1, LAMP2, NT5E
Column: media-1.pdf-2-Transmembrane_protein

Genes (43): ACTBL2, ACTL6A, ACTN1, ACTN4, ACTR10, ACTR1A, ACTR1B, ACTR2, ACTR3, ARF6, FLOT1, FLOT2, GAPDH, HSP90AA1, HSP90AB1, HSP90B1, HSPA13, HSPA14, HSPA4, HSPA4L, HSPA5, HSPA8, HSPA9, HSPB1, HSPBP1, HSPD1, HSPE1, HSPG2, HSPH1, IFT25, PDCD6IP, RHOA, SDCBP, TSG101, TUBA1C, TUBA4A, TUBB, TUBB1, TUBB2A, TUBB2B, TUBB3, VPS4A, VPS4B
Column: media-1.pdf-3-Transmembrane_protein

Genes (7): TUBB4B, TUBB6, TUBG1, TUBGCP2, TUBGCP3, TUBGCP5, TUBGCP6
Column: media-1.pdf-4-TUBB4A

Paper: PMC11042361
